Paper: PMC7066161
Gene lists read by software from the paper's tables and supplementary files (Rummagene). Names were converted to human gene symbols, whatever the organism studied; row order is not kept.

Column: 41598_2020_61402_MOESM2_ESM.xlsx-Sheet1-Unnamed_1
Caption: Dataset 1
Genes (280): JUP, DNAJC12, PHLDB2, TRIM2, HNF4A, RSPO3, CLRN3, DENND1A, FGF12, SNCA, TFPI2, ODAD2, CLU, GALNT12, H2BC9, FAM13C, CCN1, TNNI2, HEY1, NIBAN1, IGFBP3, PCM1, TM4SF20, PCLO, MTURN, MTMR11, HLA-F, COL4A6, SHC2, CLEC2B, CLIC3, C5, OLFML2B, KRT7, ADAMTS5, RPS15, PLLP, HBE1, H2BC11, KDM6A, REG1A, LGALS3BP, CIBAR1, ABCC9, FABP5, MYLK, CFI, HBG1, ADORA2B, TMT1A, GNAZ, DNM1, ACY3, BCL11A, SEC16B, SCIN, FBN2, PAGE1, SOX9, TNC, TRIM15, RBMS3, SLC7A7, PSD3, OBSL1, TWIST1, H2AC8, DEPTOR, CPEB4, PRSS23, SLC16A14, AKR1C4, DAPK1, FDCSP, CSRP1, ERBB3, GADD45A, CPM, CTSB, PKDCC, COL1A1, TIGAR, PCP4, C1orf74, PROS1, ENTPD2, SELENOP, TNFAIP6, SLC16A6, IFI16, PDK1, CDH12, FNBP1, C9orf152, SLC47A1, RNASE4, FBN1, CCN5, HCN4, RGCC, CDH11, EPCAM, ULK2, PRIMA1, GPR68, CALML4, PDK3, CA9, DHRS3, GLI2, TNNT1, PTN, H2AC6, RPS6KA3, ACTN2, FABP3, COL12A1, GLCE, TSHZ2, NR2F2, AP1M2, RDH10, RAP1A, GRAMD1B, TNNC2, COX6A1, PCK1, TBX3, FAM171A1, TUBB6, ZNF395, TRIM36, KLF17, RNF157, TXNIP, SPINK1, CASP9, PHF10, SFT2D3, FAM167A, CD24, MFAP5, WFDC1, H1-2, FGF2, NFKBIZ, EHF, MYL11, PID1, CFB, HDAC9, SDC2, IFITM1, TOX3, H3C8, CEBPA, SLC22A23, TNS3, KCNMA1, F5, KHDRBS3, H2BC5, SLC7A11, SRI, TNFRSF12A, NEB, C17orf58, KCNJ2, TCIM, CLIP2, CBS, LYPD3, PI15, MFAP2, ENO3, LIMCH1, TCEA3, HPD, FLRT3, ANK3, GDA, UGGT2, IGF2, TEX19, GRB14, SSBP2, HNMT, L1CAM, LDLR, DACH1, TGM2, CREM, KCNIP3, ANXA10, CGA, PTGS1, IL11, CTSF, EGLN3, XAGE2, ACTA1, IGFBP7, TTN, BNIP3L, DEPDC7, KRT80, GNG4, SMIM19, ARRDC4, NOG, ELAPOR1, SLC45A4, CPVL, TAGLN, TRABD2A, AHRR, PGF, DDC, STC1, CYP1B1, CACNA1H, CCND1, WWOX, GAGE1, MAML2, PMEPA1, PITPNC1, AMDHD1, PGM2L1, OLR1, CSAG1, ABCC6, DKK1, ADD3, GALNT2, STS, PSMB9, ASB9, PER2, IGFBP4, PKIG, AIF1L, PNPLA4, EFHD1, ADAMTS1, TNFRSF21, SCARA5, ZDHHC11, SH3BGRL2, PDK4, SEMA3F, CDK18, TPM1, ACSM3, ITPR1, PNMA2, DDR1, GSTA4, CTTNBP2, TMTC1, MTUS1, P4HA3, SORBS2, LIFR, CLTCL1, RGS5, VAV3, BMERB1, LARP6, HGD, SCN1B, CAMK2N1, MAL2, DPYSL2, ACTG2, NEGR1, TNFRSF19, MAF, MYO1A, MCAM

Column: 41598_2020_61402_MOESM2_ESM.xlsx-Sheet2-Gene_Symbol
Caption: Dataset 1
Genes (271): TCIM, KCNJ2, HGD, GADD45A, VAV3, ERBB3, GLI2, HCN4, SOX9, TM4SF20, PRIMA1, DPYSL2, GALNT12, FBN2, UGGT2, TIGAR, CTSB, PGM2L1, CDK18, IFI16, TRIM36, SEMA3F, PNMA2, EFHD1, IL11, COL12A1, KRT7, ANXA10, P4HA3, H2BC5, HDAC9, TEX19, ENO3, GNG4, TSHZ2, KLF17, SSBP2, ACTA1, H3C8, H2AC6, CLRN3, SCIN, FABP5, RSPO3, TRIM2, KHDRBS3, CAMK2N1, TAGLN, KCNMA1, OLFML2B, DNM1, CCND1, F5, MFAP2, SH3BGRL2, PER2, TTN, SLC47A1, DAPK1, PITPNC1, STS, DENND1A, STC1, SMIM19, FGF2, PTGS1, TPM1, PDK1, TWIST1, LYPD3, GALNT2, EHF, SDC2, SCN1B, TNFRSF19, CLIC3, TRABD2A, PAGE1, ADORA2B, RNASE4, PHLDB2, ACY3, TFPI2, SLC45A4, SLC22A23, ABCC9, MFAP5, MAF, HBE1, LIMCH1, TNNC2, TMTC1, CEBPA, FBN1, TNC, CYP1B1, CCN1, ZNF395, ASB9, RAP1A, RPS15, CTSF, HEY1, HNMT, PLLP, NR2F2, COL1A1, ARRDC4, SPINK1, FAM171A1, PROS1, C5, CFB, PSD3, CIBAR1, CDH11, MTMR11, PDK4, MYO1A, GNAZ, PCK1, SLC7A7, ADD3, BMERB1, PTN, PHF10, CREM, FGF12, PCP4, SEC16B, PDK3, ADAMTS5, H2BC9, REG1A, HNF4A, FAM13C, NEGR1, EPCAM, ADAMTS1, DKK1, COX6A1, FABP3, CLTCL1, WFDC1, NFKBIZ, H1-2, GLCE, ACSM3, FAM167A, IGFBP7, TOX3, LGALS3BP, DHRS3, SHC2, OBSL1, FLRT3, BCL11A, DACH1, CPVL, CALML4, SORBS2, ACTN2, AIF1L, CPM, IGFBP3, DDC, KRT80, MYL11, MYLK, LIFR, HPD, FDCSP, RPS6KA3, HLA-F, AMDHD1, MTUS1, SCARA5, ODAD2, NEB, L1CAM, EGLN3, CGA, ITPR1, PKIG, TNFRSF12A, C9orf152, ULK2, DEPDC7, H2AC8, BNIP3L, RGS5, RGCC, MTURN, RDH10, LARP6, TNS3, GRAMD1B, TNNI2, CA9, MAML2, PRSS23, ELAPOR1, CLIP2, ANK3, GPR68, FNBP1, DEPTOR, GDA, ENTPD2, TRIM15, AP1M2, PNPLA4, KDM6A, AKR1C4, TXNIP, TNFRSF21, PGF, IGFBP4, H2BC11, ACTG2, AHRR, NIBAN1, CLEC2B, C1orf74, PID1, CD24, TCEA3, C17orf58, SNCA, PSMB9, CACNA1H, CCN5, RNF157, TGM2, KCNIP3, LDLR, XAGE2, MAL2, GRB14, IFITM1, TBX3, TUBB6, CPEB4, CTTNBP2, CSRP1, GSTA4, CFI, CASP9, WWOX, PI15, DNAJC12, RBMS3, CDH12, NOG, SLC16A14, SLC16A6, TMT1A, CBS, PKDCC, SLC7A11, PCLO, OLR1, CLU, TNNT1, HBG1, SRI, PCM1, COL4A6, SELENOP, PMEPA1, TNFAIP6
